Paper: PMC6997394
Gene lists read by software from the paper's tables and supplementary files (Rummagene). Names were converted to human gene symbols, whatever the organism studied; row order is not kept.

Column: 41419_2020_2299_MOESM3_ESM.docx-0-Gene
Caption: previously identified as highly expressed in UC were also elevated in our data (Fig. **1**)  Supplementary table 1
Genes (43): CXCL2, DOCK4, FLT1, CD44, IFNAR2, STAT3, KIT, BCL6, HLA-C, ITGAM, OSMR, IRS1, GNA15, CAV2, LAMC2, PML, IL1A, CXCL3, COL6A3, WNT5A, SOD2, CXCL1, STAT1, KDR, KSR1, HLA-G, HLA-F, IFNG, PLCB1, HLA-B, NOS2, TAP1, VWF, BIRC3, CREB3L2, HOMER1, F2R, MAPK11, HIF1A, HSP90B1, TAP2, CASP1, HSPG2

Column: 41419_2020_2299_MOESM5_ESM.docx-0-Gene
Caption: Supplementary table 3
Genes (7): DDIT3, ATF4, PTGS2, FTH1, GPX4, GPR78, FTL
